Source: Rummagene, which extracts columns of genes from supplementary tables. Genes are given as human symbols even where the study used another organism, and not in the table's order.

Genes (30): AARS1 ACSS2 AREG BMS1 BTC DHODH EGF EGFR EP300 EREG HAT1 HBEGF KAT2A KAT2B KAT5 KAT6A KAT7 KAT8 LDHA LDHB PAK1 PDHA1 PDHB PDHX PFKL PRPS1 PSIP1 TERF2IP TGFA ZNF638
Column: 41467_2026_75872_MOESM3_ESM.xlsx-Supplementary_Data_3-Supplementary_Data_3_Human_qRT-PCR_Primers

Paper: PMC13575198
